Paper: PMC6994238
Source: Rummagene, which extracts columns of genes from supplementary tables. Genes are given as human symbols even where the study used another organism, and not in the table's order.

Column: elife-52760.nxml--Human_homologs
Caption: Dai et al. (2019). The top 35 proteins by copy numbers are shown in **Table 2**  Normalized spectral count of proteins detected by mass spectrometryTUBA1CTUBB4BEFHC1PACRGSPAG6RSPH9-CFAP52CFAP20CFAP126RSPH1ENKURTEKT5RSPH3CETN3CALM2CFAP161DNALI1FLG2DNAH1DAGLBCALML5CFAP77MYH14WBP11EWSR1MultipleC9orf116RIBC2CFAP45
Genes (28): TUBB4B, CFAP20, CALML5, PIERCE1, EWSR1, RSPH1, CFAP161, CFAP45, RIBC2, WBP11, RSPH3, SPAG6, TEKT5, TUBA1C, CALM2, PACRG, CETN3, CFAP52, DNALI1, ENKUR, DAGLB, CFAP126, FLG2, DNAH1, RSPH9, MYH14, CFAP77, EFHC1
